Paper: PMC12289921 (part 13 of 13)
Source: Rummagene, which extracts columns of genes from supplementary tables. Genes are given as human symbols even where the study used another organism, and not in the table's order.

Column: 41467_2025_62099_MOESM5_ESM.xlsx-Lenalidomide-Gene_Symbol
Genes (1219): ASCC2 CAD RAB11A FASN AFDN G3BP1 GLS RBM17 FOCAD PSMD7 CALU XRCC6 DPYSL2 EIF3E POTEJ NUMA1 MDK HNRNPK COPG1 MSH6 RBM34 MRPL14 PSME2 PATZ1 SMARCB1 RPL35A NOL6 POLR3E ARCN1 BCHE PLOD1 IPO9 COPE HMGB2 SLAIN2 EIF3H IGBP1 GAPDH CRBN CLTA SUGP1 TACC2 HSPH1 HNRNPH3 KLC2 FHL3 MRE11 QARS1 CSNK1A1L SSB MTHFD2 PSMD4 PAAF1 COPB1 DDX6 TARS1 DDX39B CENPV DCXR DDX47 DDX49 EXOC4 ARHGEF6 STRBP HNRNPA2B1 POLR2H RPL23 SSRP1 HRNR SF3B1 AIMP2 SLC25A6 HK2 DCX GLUD2 TRA2B TXNL1 TFIP11 SRSF7 MRPS15 NDUFA9 TSLIG3A ANAPC7 ETFA DNM1L TIMM13 CSNK2A3 REPIN1 FUBP3 APEX1 CDC73 MRPL19 WAC KARS1 FLII KPNB1 GFPT1 RUVBL2 PNO1 PPP6C G3BP2 GRWD1 CDKN2AIP COG4 PIN4 RBM7 HPRT1 CACYBP GAP43 CAP1 EWSR1 HDAC2 TRMT6 AKIRIN2 PRPF38B DHX15 ILF2 RAB3GAP2 U2AF2 CMBL HSD17B10 ZNF687 PSMC2 RPF2 PPIL2 HNRNPC CCDC86 RPS4X NARS1 SMC3 EXOSC10 PSMC1 RBMXL2 EEF1A2 PRDX6 GNL3 DKC1 SPTAN1 PCBP1 PFKM ARGLU1 EIF4E TUBA3C TCP1 CWC15 EIF3G HTRA2 ASCC3 HSPBP1 HMGN5 DDX5 CCT3 CLPX PKM PSMG2 RCC1 GOT2 ATP5F1B NTPCR PRMT1 ZNF672 HSPA1A TUBA1A EZR EIF2A PSMB2 RPS18 PPP1CA EDF1 DHX35 NUCLEOLIN MAP4K5 BANF1 ALKBH5 PRPF3 CCT7 RBM10 RPS24 PSMC6 PSMB1 RTRAF SF3A2 SNRPA MRPS25 RPS6 UCHL5 PPP2R1A TRIM29 ACIN1 SLC25A12 BAG2 ENY2 TBL1XR1 ACACA INSM2 METAP1 TBC1D5 TCERG1 TSSC4 SARS1 ADAR SNU13 CALD1 FBLL1 PSME4 ELOC MCTS1 DDX23 AIFM1 PSMD11 TUBB4A INA ATP6V1B2 RCL1 HSPA4L CLTCL1 SPTBN1 RSRC1 DNAJA3 CHTOP NDUFA8 PDHB SART3 DENND1A MCM3 SDHB GTF2F1 PCNA COX4I1 ZCCHC17 CCT8 HNRNPCL3 AP2B1 NELFB DDX39A HSPA9 ARHGEF7 RAB3GAP1 RPS8 DDX50 IK RPL28 DSP PSMD14 DIMT1 PRKDC TTC5 LIG3 DCAF7 NBN SEH1L MSI2 HADHB CD2BP2 RPL21 KHDRBS1 PPP1CB FDFT1 UBE3A GATAD2B EIF3I FSD1 RFC2 WDR48 CHAMP1 DNAJC10 SFPQ MRPL16 HSPB1 NOP53 SKP1 TRUB2 EPRS1 TRIM21 EIF2B5 RPS27 NCOA5 EIF2B4 RPL15 SNRPD2 MRPS31 AARSD1 ARPC4 HSD17B4 ASL PRAME POLR1G MAP4 C3 THRAP3 NAP1L1 SNRNP200 NCDN PYCR1 MKI67 TFB2M RPL8 RCN2 PABPC4 CORO1C RPL22 TLE3 GPATCH4 TAF4 H1-3 NAA50 PDK1 DARS1 PAICS LARS1 NSA2 ACLY RPSA RPL14 PPT1 PAM16 RBM8A CFAP20 CPSF1 MCM6 HNRNPD SAP30BP PFDN2 POLR1E SRP72 PCMTD2 POP4 RRP9 MRPS9 GALC ALDH7A1 ALDH18A1 HIP1 CHCHD2 SF1 CFL1 SLC25A3 PDIA6 CNDP2 EML4 HDGF TBL3 RAVER1 MLF2 RPL35 LARP4 NUP214 STIP1 PABPC1 SETSIP MRPL43 WDR74 SLC4A1AP ATXN2L PRRC2A EIF4G1 RPL27A DECR1 CHD4 WTAP PLD3 SKIC3 SMU1 DNAJB6 MCRIP1 TUBGCP2 SPAST AAR2 ENO1 PRDX4 SNRNP40 SAP18 GLUD1 NMT1 HNRNPM DCTN1 DDX28 CSTF3 TPP2 ELAVL1 U2SURP MAP2 CEBPZ MAP7D1 YWHAE RNPS1 SRP68 VPS26A MYL6 EDC3 RPL3 MTREX PPIG NOLC1 MED20 PSMD8 CCDC59 SEPTIN7 WDR83 SF3B6 MTA2 NOP16 ABHD10 RBM15 SNRPG HNRNPAB HNRNPR RPS7 KIF22 PSME1 FMC1 BUB3 DHX38 SRRT EIF2B3 SRRM2 RPL7 CTPS1 VPS16 CPNE9 RPS25 PSMC4 DSG1 HNRNPA1L2 H1-10 STAG2 LRRFIP1 AP2A2 ITIH3 SRSF5 HSP90AA1 EIF2B2 NAGLU ARF4 RMDN1 SRFBP1 USP39 EIF2S3 DCLK1 RPL12 HSPA2 HP1BP3 ABCF1 H4C1 GSS SNRPE TMPO P4HB YBX1 PPM1G ECD SRSF4 CIRBP HSPA4 PSPC1 TUBB6 SNRNP70 GTF2I SART1 SF3A1 SF3A3 CTNNA1 EEF1G THOC6 SNW1 PHB1 ATP5PO PRPF6 ZMYND8 RAD21 IDH2 AP2A1 TUBB1 NUP50 H2AZ2 ACTN4 EIF3B MAGED2 MRPL12 CBX3 PSMD12 COPB2 LMNA CSNK1E RPS15A SUPT16H SFN MRPL11 NT5DC2 MRPL9 PHC2 RPL17 CYCS EIF4A1 PSMD6 EIF4A3 JUP RPS11 SRP19 ABCF2 SNX27 TLE5 CRYBG3 ALDOA PPIH SNRPA1 NSRP1 SRSF9 ISYNA1 FAU RBMX PTBP1 RSL1D1 SYN1 NCBP1 COPA PSMD5 VCP CTNNBL1 CNOT1 TIMM50 CHLSN NEDD1 ZNF146 XRN2 MAP7D2 EIF2S1 VPS35 RP9 ATP5F1C EIF2AK2 CALR NLE1 RPS27L DNAJC3 TUBB2A PPP4C KDM4C KPNA2 ADNP RBFOX2 H3-7 ACTR1A RPL36 BCAS2 WDR5 FYTTD1 THOC1 HABP4 SNRPB2 NDUFS3 ASS1 DNAJC8 SRP54 FKBP4 ALYREF GSK3B MTHFD1L ERGIC1 DERPC PTPMT1 PFKL STRAP CAND1 ACADVL TRMT10C LMNB2 FXR1 MYL12A DYNC1I2 PSMA5 PEBP1 FKBP3 MAPRE1 NUDC EIF3J RPS23 SERF2 GTF3C5 FUBP1 SYNCRIP XRCC4 CCT5 DIS3 SHMT2 SMARCC2 FBL RPS10 PCBP2 DAP3 HCFC1 MTA1 SF3B2 RCOR2 PSMD3 LMNB1 GTF2F2 ARRB2 POLDIP2 PGAM1 CKMT1A RRP7A ALKBH2 PSMA3 RPS17 HNRNPDL TSEN2 C1QBP BCLAF1 SMARCE1 MRPS35 HNRNPU RAF1 PSMC3 LRRC59 ZNF512 SCML2 RPS13 CSTF2T SND1 NIPSNAP1 COPZ1 WDR77 SAPCD2 RPS20 FNBP1L RUVBL1 SSBP1 PNPT1 GLUL CWF19L1 CAPRIN1 CRKL CDC5L RPL6 MTPAP HSP90AB1 REXO4 MCM7 CMSS1 NDUFA5 WBP11 SMC4 STAG1 AGO2 AVEN MTHFD1 CTSB HSPD1 SMG8 ACTR2 RPN1 SMARCA5 SNRPD1 RPS3 RPS16 HNRNPUL1 TARDBP MBD3 MRPL37 CNOT9 CKAP5 IGF2BP3 HNRNPA0 PDS5B PARK7 HDAC1 PGAM5 GTF2B MRPL3 KHSRP RPL36A PRSS3 PAXX CAPZB TUBA1C TRAP1 CSNK2A2 CNN3 PARP1 RPL4 ACOT7 MYH10 ATP5F1A SMCHD1 SRSF6 PA2G4 CAAP1 U2AF1 PLRG1 ACTG1 HNRNPUL2 SLC25A4 PRPSAP2 RPL24 PELO PHF5A HDAC6 EIF2S2 GCN1 GRN AP3B1 PDIA4 EXOSC3 MYH9 RARS1 RPS19 PDE4C CNOT10 TKT DNAJC9 UBR1 HNRNPF INTS13 DDB1 CSTA MANF AURKB NOP2 VWA8 GLYR1 POLR3B SUB1 HSPA5 POLR3A DEK MATR3 BRAP FUS SAMHD1 PAK1IP1 RBM25 XRCC5 SEPTIN11 MYBBP1A PRPS1 YARS2 FAM162A RPL31 SEPTIN5 CSNK2B CKB TUFM TFAM DDX46 RPS29 DOCK7 PPOX CRIPT SRSF1 RPL7A DYNC1LI1 YARS1 STMN1 ATP1A1 RPLP2 MCMBP RPS5 RPL11 MSN FBXO21 RPL23A LANCL1 LRRFIP2 KLC1 RPS9 ALDH1B1 INTS14 KDM1A EAPP MRRF BUD31 DDX1 ENAH ACTL6A GLO1 PPP1CC PPAT GTF3C4 DDX21 UTP15 TPI1 MAD2L1 VAT1 EIF4B PDLIM7 NOL11 RTL1 DNAJB1 PFN1 EEF1E1 TCF12 RPL30 CUL2 RBM14 PCNP DHX30 CSE1L ANAPC1 ESYT2 UQCRC2 FCF1 RPS15 ADRM1 PUF60 RPL34 IWS1 POLR1A FEN1 PRMT5 SEC13 GAR1 POLR2A MARCKS OXSM ACO2 FBXW5 FARSA AIMP1 EED PYM1 KIF5C SUCLG1 HADHA RPL10A RBM22 FARSB PSMD1 SKIC8 DDX19B IARS1 GNE ARHGDIA MRPS7 POLR2C RANGAP1 NUP93 MORF4L1 POLR2E HNRNPH1 RPL38 COLGALT1 TFAP2B PRPF8 TUBB PDS5A VPS29 POP1 PSMA7 GSTP1 CHCHD3 CTNND1 NOMO1 SSR4 PDHA1 ARPC2 AFG2A SRP9 LONP2 AP3M1 EEF1D SMARCD2 CSDE1 PSMA1 TPX2 SRPK1 RPL13 RPP38 GIT1 STAU1 RFC3 PGK1 WAPL PRPH DNAJA2 TCOF1 PSMB5 HSPA1L PLG VRK1 PSMB3 CDC27 KIF5B ACAT1 YWHAG CSNK1A1 YWHAZ SALL4 CSNK1D H1-0 PNN GPI PRPSAP1 EIF3CL MRPS12 ANAPC4 RFC4 ABCE1 RBM4 RPL7L1 EIF3K WDR59 IGF2BP1 PDLIM5 NPM1 POLDIP3 RPS12 BAIAP2 RNF2 DDX17 MAB21L1 ZNF207 PCMT1 MDH2 FLNC CDK1 MYCBP MDN1 PRDX2 TLE4 ACADM PSIP1 RPS14 RPL9 MRPS27 RACK1 SLC25A13 ZNF219 USP7 GIT2 NDUFS2 GNAS POLR1F PPIL4 LCP1 IPO5 CCNK EIF6 EIF3M SEPTIN3 NUP88 NUP98 ELOB RFC5 CCDC134 MRPS28 PLBD2 RCC2 PFKP CLPB MYEF2 PSMD10 PRPF4 DDX3X TUBA4A RBMXL1 GPS1 MAP1B MYO1B YWHAQ POLR3C TSLIG3B RPLP0 ZRANB2 MCM2 NUDT21 PSMD2 CNOT2 CAPZA1 TPD52L2 H2BC4 SMC1A EFTUD2 FRG1 HSPA6 POTEE THOC3 SEPTIN9 CHERP ELAVL3 LUC7L3 KNOP1 DLST PSME3 FH ATIC HNRNPL DYNC1H1 EIF3D DHX9 NCBP2AS2 SRP14 LRCH2 ALDH16A1 MRPS23 CPNE8 TUBG1 ME2 MARS1 MIOS TRIP4 SLC25A5 RPL18A VPS26B GANAB DCTN4 ZW10 TOP1 IMPDH2 FECH RPS19BP1 SRSF3 RPS28 SMC2 PNP ATP6V1A TRIP13 RPS2 RAE1 UBAP2L LDHA UMPS RPS4Y2 PRPS2 TCEA3 NOSIP RPL18 RPL26 CPSF7 NUP153 ETF1 RPL19 DCTN6 FHL2 RBM28 LRPPRC EMG1 CDC23 NDUFA6 EXOSC2 NUP62 CHAF1B RAD50 RPS3A MORF4L2 DBH MCM4 HIC2 RCN1 SF3B3 EIF4E2 AP1B1 USP14 PSMB4 NHEJ1 ERH YTHDF2 POLR2B RBBP4 SMARCC1 DHX40 EIF1B COXFA4 NASP PPIB ACAD9 PHB2 PYCR2 CNP TRIM28 WDR11 PRPF19 GPHN WDR7 RDX H2AX PSMA4 PPA1 GGH PRRC2C RPL10 EIF3A PSMB7 NDUFS5 HNRNPA1 GADD45GIP1 NOP56 UTP18 MRTO4 NSF SLIRP EIF2B1 RBBP7 THOC7 VIM DNM2 VPS50 PAXBP1 NAP1L4 ZC3HAV1 HTATSF1 UTP4 MIS18A VARS1 TXLNA DARS2 PRDX3 EIF3F DRG1 CCT4 GART ERAL1 UPF1 SMARCD1 NONO ASCC1 KPNA6 ILF3 HDLBP NDUFAF4 RPL27 RPP30 HSPA8 UGGT2 SEPTIN2 MCM5 RPL37A DDX41 DCTN2 FLNA DDA1 CLTC CCT2 PSMC5 CBX8 PTMA RRP1B UCHL1 ACTR10 RAN DPYSL5 SERPINH1 RPS26 NOP10 ELAVL2 SEPTIN8 HNRNPA3 PBDC1 VASP CNOT7 NDUFAF3 AP2M1 SERBP1 PSMB6 EIF3L NHP2 BASP1 SEPTIN6 API5 PDIA3 HSP90B1 EXOSC7 TFAP2A VPS51 PAF1 COPG2 STEEP1 GATAD2A GFM1 CCDC124 NDUFAF2 UBR2 LDHB PSMA2 EEF1B2 DNAJA1 RO60 EIF4G2 SMG9 CAPZA2 RBM39 POLR3D PSMA6 RPL5 PHGDH EEF2 H1-5 NBR1 TOMM34 TCP11L1 SNRPD3 TUBB3 NOP58 WIZ CCT6A NME1 RPL32 KAT8 RTCB MYL6B CALM2 SNRPB ATP5PD PPA2 ACTR3 WDR82 WDR43 NUP155 RALY PSMD13 HDAC10 SKIC2 MED15 POLR1C NUP188 MTA3 ZWILCH CSTF1 UBTF

Column: 41467_2025_62099_MOESM5_ESM.xlsx-Thalidomide-Gene_Symbol
Genes (1286): CKMT1A CHERP SLC25A6 HNRNPU PLRG1 SRRT DDX39B TPD52L2 FARSA RPS7 ACACA DNM2 SF3B3 RDX KARS1 CNOT2 INSM2 MRPS9 FUBP3 PDLIM5 HADHB SF3A3 MDK TUBA1C RPL34 ELAVL1 SERPINH1 MRPL43 PFN1 UBR2 WDR77 ACADVL CALM2 CSNK2A2 ISYNA1 POLR1G SART1 DSG1 KAT8 MANF ALKBH2 DDX50 INTS14 RPS16 KNOP1 RPS19 ASL SEC13 CHAMP1 KLC2 RUVBL1 CCT4 ZRANB2 TUBB3 TRIM29 TFIP11 HNRNPF MED15 STMN1 ABHD10 ACTR1A MRPL27 MRPL16 SRFBP1 SSB STIP1 SKP1 SUGP1 SKIC8 DDX41 RPP30 SARS1 UCHL1 POP1 LMNB1 TUBB2A PHB1 SELENOH ANAPC1 VPS29 VCP NDUFAF4 RPP38 SRSF6 EIF2S2 NOMO1 SHMT1 ATXN2L COX4I1 HPRT1 SNRNP40 NOP56 RPS18 LIG3 RPS19BP1 AARSD1 G3BP1 G3BP2 MTHFD1L SMC3 COG4 IGF2BP1 EIF3L CNOT10 SF3A1 CLPB FASN GTF2F2 PPP1CB SNRPA1 CHAF1B GPI KHDRBS1 COPB2 RPS26 EIF2S1 ZNF512 REXO4 DAP3 GRN YTHDF2 RPS3A DHX40 RBM7 SMARCE1 SEPTIN8 ARPC2 NDUFA8 CDK1 PRPF4 CSNK1E DNAJB1 RPS6 IDH2 CTNNA1 U2AF1 NDUFA5 RPL23A SYNCRIP RPS15 SERF2 HDAC10 ENAH HSPA2 MAP1B SMARCA5 DNAJB4 SNRPG KDM1A UCHL5 RFC4 EIF2B1 S100A9 ZW10 CDC5L SLC25A5 GTF3C4 WAC DDX47 HSPA5 STAG1 WAPL RPL4 RPS14 ZC3HAV1 EWSR1 SLAIN2 PFKL SNW1 RBM4 MAB21L1 PAXX DCLK1 ACIN1 ELAVL3 RPS12 DECR1 TUBB SNRPD1 PELO TUBA1A PSMD11 ARHGDIA CDKN2AIP TFAP2A MRPL3 NAP1L1 RPL35A HMGN5 CRBN DSP RBBP4 DDX19B COPA RPS28 HNRNPA0 FUS GCN1 TAF4 HSD17B4 NUP50 RSRC1 MYBBP1A PARK7 GLUL EIF4E TRIM28 GDI2 PSMA1 GSK3B PSME4 EED ESYT2 EEF1G CCDC86 SNRPD3 MAP2 GIT2 TRIP4 RBM25 WDR5 CALD1 PSMC6 BASP1 POLR2H TSEN2 HNRNPA3 ETFA MTHFD1 EIF2S3 MKI67 RALY ATP5F1B NOP53 MRPL14 RPL30 MAP4K5 CSTF1 NCKAP1 NUDC SLC25A4 USP7 CYCS EIF3G CKB MCMBP HSPD1 SUPT16H ATP5F1A MORF4L2 POLR1F HSPA8 RPL22 DEK IK NT5DC2 CAAP1 MSI2 RAF1 TLE5 TRIM21 DKC1 XRCC4 PPP4C NDUFA6 MRPS12 THOC3 FMC1 PHB2 TFAP2B RCL1 AP1B1 KHSRP FARSB FBXW5 IGBP1 MRPS35 TOP1 PSMD13 SEPTIN9 PLD3 SRSF5 DLAT PSMD3 ACTN4 EIF2B2 RPL17 PYCR2 SNRPD2 XRCC6 ACAT1 MAPRE1 GALC MRRF DDX39A PSMG2 ARRB2 RPL26 PPP1CA ARPC4 RFC5 NUCLEOLIN TRA2B RRP7A EEF2 EEF1B2 KIF5C IGF2BP3 RPL13 ACOT7 POLR1E RAB3GAP2 HNRNPDL BUD31 U2AF2 MCM7 ATIC ACO2 HNRNPAB TCP11L1 KPNA2 TIMM50 PTPMT1 HSPA6 SMG8 PRPF3 CTNND1 RPL27 HNRNPUL2 NDUFS5 NOP58 MRPL12 PPA1 PHGDH ATP5PD COPE SKIC2 AP2A1 DOCK7 H4C1 CPNE9 ACTR3 RAVER1 ELAVL2 NDUFAF2 HSPBP1 RBFOX2 WDR83 ATP6V1A GRWD1 MDN1 PSMB7 AURKB VPS50 REPIN1 RBM15 DCTN4 EIF4E2 PDE4C RPL9 CIRBP PRPF19 ADAR SMC2 SSR4 ARCN1 SPTBN1 RRS1 SNU13 RPL14 RPL6 RPS25 ATP5F1C PAK1IP1 FAU NAA50 RPS11 CHCHD2 MYL6B AP2M1 PABPC1 TFB2M CCT2 EEF1D NOL11 ARF4 PSME3 PCBP1 PDHA1 RPL10A EIF2B5 CSNK2B SNRPB RPLP2 TUBB1 TARS1 TCEA3 EML4 DNAJC9 PAAF1 CSE1L MRPS23 NDUFS3 SRSF4 RPS4Y2 SMG9 RFC3 TBC1D5 LDHA MIS18A SRSF1 LCP1 LRRFIP1 CAPRIN1 RPF2 SLC25A12 UQCRC2 WDR74 COPG2 MAOA EIF2A ZCCHC17 ACAD9 POP4 ACTL6A ZMYND8 NPM1 DDB1 ZBED3 SERBP1 CHTOP XRN2 SFPQ NAGLU SEPTIN3 PARP1 THRAP3 SRP19 HSPA9 FEN1 TFAM HSP90B1 NME1 SCML2 RBM39 PLEKHA1 EIF3E PNO1 COLGALT1 PSMC2 SF3B4 EIF4G1 PPM1G MYCBP TUBB6 PFKM PSMD7 RRP9 MAP7D2 PDIA3 RBM28 MRE11 FUBP1 PFKP RCC1 ACTG1 NUP188 LRRFIP2 VPS26A PSMA5 FNBP1L AIFM1 PSMB3 NOP16 ASCC2 MCM6 RPL28 SMU1 RPS5 EEF1E1 EDC3 HNRNPK GFM1 CCT8 MYEF2 IPO9 ZWILCH NONO GTF2I HNRNPC WDR59 WBP11 VARS1 PSMA6 CHLSN PSME2 TBL1XR1 SKIC3 CUL2 FLNA FAM162A SRP9 RPN1 CMSS1 BUB3 GLS DIMT1 POLDIP3 GLUD2 SMCHD1 PHC2 SSRP1 SFN TUBA4A RFC2 EIF4G2 EXOSC7 FKBP5 CCT5 SSBP1 SYN1 PSMD6 EIF4A1 CCNK EIF3F CLTC RPL12 RAB11A VRK1 EXOSC10 GTF3C5 H1-0 CSTF2T RPS27L RPL10 PKM THOC6 GSS PPIH CSNK2A3 NUP93 RBM14 RBM10 CTPS1 DCTN6 ERGIC1 H2BC4 RPS9 SMC1A NDUFA9 HSPA4 SAP30BP STRAP SRPK1 GSTP1 ELOC CCDC124 USP39 CTNNBL1 UMPS DDX49 PRMT1 HSD17B10 DDX1 ZNF692 POLR3D AP2B1 MAD2L1 CHD4 NUP98 PRAME PDK1 HSPA1A WDR7 TRMT112 ALKBH5 GLYR1 SNRPB2 PSIP1 WDR43 FBL P4HB PRPS2 SRP72 PPIL2 IARS1 NUP88 RCN2 MARCKS FLII PSMD2 DDX23 MRPS15 NOLC1 MRPL11 EZR SF1 LUC7L3 CSNK1A1 PSMC1 HSP90AB1 CFAP20 DNAJC7 MCM3 PPOX SPTAN1 RPL7L1 PNN MCM2 GPATCH4 SAPCD2 KIF22 ZFP91 MRPS16 MRPS27 ARHGEF6 POLR1A DCTN1 RPS4X SRSF9 BAIAP2 ABCF1 GLO1 CALU CRIPT GOT2 CSNK1A1L FYTTD1 CAPZA2 RPL7 UGGT2 SETSIP DHX9 POLR3E COPB1 POLDIP2 TPX2 CBX3 NSRP1 DNAJA1 CBX8 DNAJA2 HDAC6 TUBG1 RAD50 RARS1 FLNC HSP90AA1 PUF60 EXOC4 POTEE DNAJC8 NEDD1 HNRNPA1L2 NUMA1 SALL4 CORO1C CSTA NSA2 LONP2 RANGAP1 PCMT1 PPP6C PSMD12 HDGF PRPSAP1 RPL32 ACTR10 ETF1 RBMXL2 GZF1 OLA1 ALYREF TRMT10C TCERG1 RMDN1 ADNP EIF3I HP1BP3 DDX5 SRSF3 POLR1C NAP1L4 PSMB2 RAE1 DHX35 PRPSAP2 TPI1 TMA7 SLIRP FKBP4 GIT1 DARS2 NARS1 HADHA CLTCL1 RP9 ZNF146 NTPCR PPIL4 YARS2 CNOT9 RPS27 ECD HDAC1 CAPZA1 PSMD8 GPHN RBBP7 HTRA2 NCBP2AS2 PPP2R1A TSLIG3A NLE1 AGO2 PAM16 MAP4 AP3B1 PSMD5 UPF1 PDS5A ACADM VPS51 MRPS7 SRP54 H2AZ2 PAK4 TRIP13 NOP10 PRDX6 VPS16 RPL38 SMARCD2 FHL2 DDX3X CFL1 DNAJB6 RPL19 PDS5B RPS29 PEBP1 TACC2 VASP CSDE1 PNP MIOS PRRC2C WDR11 CTU1 ZNF827 PSMG1 CACYBP KDM4C MAP7D1 CSTF3 DNAJA3 UTP4 NHP2 MRPS31 H1-5 KLC1 HCFC1 EXOSC3 PAICS ALDOA SMARCB1 CPSF7 CPSF1 RCN1 DHX38 FHL3 HNRNPR CCDC59 COPG1 AAR2 ZBTB39 SF3A2 PTBP1 CDC23 GATAD2B HMGB2 PCBP2 DDX6 ATXN2 STEEP1 NIPSNAP1 GNL3 YWHAQ PSMA4 CAP1 AIMP1 SEPTIN2 STAG2 CMBL ZNF653 SNRNP70 RBMX SRP14 PPIB HABP4 TSSC4 BRAP SUCLG1 CAND1 ERH RSL1D1 NSF SPAST ELOB UTP15 H2AX ZNF672 YARS1 LARP4 NUP214 MTA1 TLE3 EXOSC1 IWS1 DPYSL5 PRMT5 POLR2C SAP18 EIF2B4 GNE TXLNA SNRPA MTA2 PAXBP1 CS VWA8 ERAL1 ENO1 NCOA5 PRPF38B NOP2 ABCE1 MLF2 MTREX RCC2 H3-7 POLR2B VAT1 RPL3 RAB3GAP1 DHX15 WIZ FABP5 NMT1 RPL31 ALDH7A1 AIMP2 CRYBG3 ZNF532 TUBGCP2 PSMA7 PABPC4 TCP1 PIN4 CTSD TIMM13 EIF2AK2 MAGED2 CHCHD3 SMARCC2 ACLY NUP153 AHCY HSPA4L RPL23 ILF3 RACK1 MBD3 SEPTIN5 CPNE8 SLC25A13 SHMT2 RO60 CNDP2 TSLIG3B RNPS1 PSMB5 UBR1 MRPL37 TARDBP YWHAB CCT6A LRRC59 RBMXL1 KLC4 ZNF207 PCMTD2 UBTF PCMTD1 BCAS2 IRAK1 YWHAG PYM1 DRG1 DYNC1H1 YWHAZ GTF2B CWF19L1 CAD CNP SNX27 HDAC2 SDHB SARNP DCTN2 MYO1B RAD21 SND1 LIMA1 HK2 RBM17 UTP18 CNOT7 RPL36A CCDC134 DDX21 ME2 PDIA6 FKBP3 RPL18 ASCC3 GAR1 PFDN2 DBH C1QBP TKT THOC7 DARS1 CKAP5 SART3 SMARCD1 DDX28 BCHE TOMM34 WDR48 NASP HNRNPL VPS35 RRP1B PCNA DLST THOC1 YBX1 SRRM2 RPS13 TRUB2 ALDH18A1 RAB7A RPLP0 EIF4B ALDH16A1 PLBD2 CSNK1D SEPTIN7 RPL18A RBM8A TUBA3C SNRPE PRPH DERA ACTR2 PPP1CC FECH GADD45GIP1 RPS10 FBLL1 FH EIF3A CEBPZ PRPS1 PLOD3 CLTA HRNR EIF3CL SF3B1 IMPDH2 ITIH3 CCNB1 PWP1 BANF1 NXF1 CD2BP2 NOSIP SEPTIN11 PSMD1 MTPAP NCDN DTWD1 ADRM1 SRP68 SAMHD1 POLR3A ANAPC7 RTL1 NELFB LMNA PSMD14 KPNB1 LDHB WDR82 RPL15 HNRNPCL3 MRPL19 FBXO21 EFTUD2 MED20 RTRAF ATP1A1 POLR2A EMG1 MRPL9 SMC4 RNF2 LANCL1 PRDX2 NUDT21 RPS23 GAP43 RPL11 COXFA4 PRDX4 RBM34 DCXR API5 XRCC5 PRSS3 PNPT1 TPM1 POLR3C PDIA4 BCLAF1 SUB1 PCNP MCM4 ATP5PO ZNF768 TTC5 CTSB MCTS1 TMPO IPO5 POLR2E CAPZB GNAS ATP6V1B2 SRSF7 NUP155 GNB2 PGAM1 PA2G4 HSPA1L SMARCC1 RPL35 ALDH1B1 PSMB4 EIF3J RCOR2 QARS1 CNOT1 CLPX PSPC1 EEF1A2 WTAP RAN AP2A2 GSPT1 MRPS25 HNRNPH3 TUBB4A SLC4A1AP DCAF7 TUFM LARS1 DNM1L DHX30 PLG DERPC HNRNPA1 CRKL PDLIM7 FRG1 PSMC5 NDUFAF3 POTEJ DDX46 PSMD10 RPL5 EHMT1 INA YWHAE GPS1 TXNL1 KIF5B ZBTB16 ILF2 GAPDH MTHFD2 TCF12 FDFT1 MSH6 CALR GART ASS1 HNRNPH1 RPL24 PRKDC CDC27 PSMC4 FXR1 DYNLL2 EDF1 TCOF1 SF3B6 EIF3K RPL37A ARGLU1 ASCC1 DYNC1LI1 TLE4 RPSA FCF1 METAP1 CENPV RTCB SEH1L USP14 PGAM5 MATR3 DDX17 LMNB2 CDC73 HARS2 GATAD2A SLC25A3 DTD2 EIF6 RPS15A ENY2 BCAT1 PPA2 PRRC2A FSD1 PRPF6 AKIRIN2 PSMB1 EXOSC2 GGH EHMT2 AFG2A HDLBP H1-10 PLOD1 NCBP1 PAF1 DPYSL2 COPS2 GFPT1 EIF3M NUP62 PSME1 JUP APEX1 ZNF687 GLUD1 MRPS28 RPS17 PPP2CB MCM5 EIF3B PGK1 MRTO4 TPP2 MDH2 TBL3 TRAP1 COPZ1 CNN3 OPA1 MYH9 PRPF8 ZNF219 MYL12A MSN DYNC1I2 RPL36 HNRNPM PHF5A PPT1 AP3M1 VIM U2SURP PYCR1 PSMC3 KPNA6 DIABLO CWC15 EIF1B PSMA2 HSPH1 NBR1 MORF4L1 RPS2 PRDX3 HIC2 MARS1 MCRIP1 DIS3 RUVBL2 RPL21 ZNF22 HNRNPD AFDN DENND1A HTATSF1 BAG2 INTS13 PSMD4 HNRNPUL1 EIF3H PDHB VPS26B MYL6 EIF2B3 ARHGEF7 RPS20 UBAP2L UBE3A NBN MTA3 LRCH2 NHEJ1 OXSM RPL8 SAP30 RPS3 H1-3 PATZ1 NDUFS2 EAPP DDA1 SEPTIN6 DNAJC10 STAU1 DCX PPAT C11orf98 HNRNPA2B1 AVEN FOCAD RPL27A GTF3C2 POLR3F PBDC1 ANAPC4 PPIG ABCF2 RPS8 RPS24 POLR3B EIF3D C3 RPL7A PSMB6 MYH10 CCT3 STRBP EPRS1 GTF2F1 GANAB LRPPRC EIF4A3 HSPB1 RBM22 TRMT6 HIP1 PSMA3 CCT7 DNAJC3 SF3B2 SNRNP200 NOL6

Column: 41467_2025_62099_MOESM6_ESM.xlsx-Frequency-all-Gene_Symbol; 41467_2025_62099_MOESM6_ESM.xlsx-Hit_interactome-Gene_Symbol
Genes (295): ATIC XRCC4 RSL1D1 KLHL13 PFAS GCN1 PRPS1 CLTC NACA QDPR CHD4 ZBTB26 APAF1 IRF2BP2 HNRNPDL MIOS PBK TAF15 WDR18 MYL6B CPSF7 CSTB FN3K EEF1G IKZF2 RPSA PABPC4 FN3KRP RPL3L TH ZNF827 ZNF316 DTWD1 CSNK1A1L EXOSC2 PABPC1 MYL12A INSM2 CYCS TBK1 TKT ZNF644 ELAVL1 CSNK1E SCYL1 CKB DBN1 MTA1 CAP1 MYCBP PHGDH RRP7A ELOB COLGALT1 RBM3 SPTBN1 DDC NCKAP1 PDHB EML5 TRIM28 ATP5ME LIG4 SNX24 CHTOP PRPS2 CPSF6 RPL7 CNOT9 FBXW5 RANBP1 NME1 MDH2 MIEF1 ETF1 DCTN2 H3-7 HMGB2 EHMT1 HIC2 PTMA SHMT1 TPM1 ZNF672 ARHGEF2 PA2G4 MNAT1 API5 MYH10 ENO2 EIF3B RBM34 AZI2 ZMYM2 MED15 GZF1 WIPF1 PHF5A CSNK1A1 EWSR1 PRMT5 PDHA1 HDGF ZNF692 CSE1L WAS CHLSN NLE1 LDHA CCNH PDIA6 DNAJC7 EIF4E2 ZNF653 ZBTB39 RAB28 CSTF2 STUB1 RPS12 EXOSC7 G3BP1 PARK7 TPM3 CACYBP HMGB3 ZBED3 SHMT2 ACTN2 INPP5E APEX1 POTEE ASS1 FUS MYH14 C1orf35 RPL35A GAPVD1 WDR77 ZNF687 DHX40 SARNP IQGAP1 PPP2R1A ACADVL IKZF4 CARD9 PDAP1 MAB21L1 COX6C CSTF2T TFRC ZNF219 CAND1 MBD3 GSPT2 PPIL4 CSTF3 GARS1 PYM1 RACK1 MYH9 PATZ1 COX5B EEF1E1 EIF1B PUF60 PKM PAICS ACTG1 PDE6D WIZ ERCC2 SFN RBBP4 YARS1 CLTB SPTAN1 EHMT2 SEH1L TBKBP1 KLHL9 RAD21 FBXO10 MTHFD2 GSTP1 MAP1B RMDN1 PRDX2 NOL6 RPS21 ELAVL2 HELLS CAPRIN1 ARHGDIA RPLP2 STRAP CTU1 FASN MAB21L2 UBTF RCOR2 YWHAZ HSP90B1 POTEJ LDHB CDYL MDH1 QTRT1 ACAD9 SEPTIN8 DERPC NUP98 IRF2BPL SCCPDH PCNP MYL6 CLTA UBA2 SALL4 LYN NDUFA9 DCTN1 ACOT8 CIRBP PIN4 PLCB1 PLEKHA1 EEF2 EIF4B PPA2 TAOK3 CDC42 CSDE1 MARS1 HMMR IKZF3 U2AF1 SRPRB CALR ZRANB2 SEPTIN2 ZBTB16 MTA2 MALSU1 ZNF276 BUD31 REPIN1 CFL1 CDK7 RNF166 ACLY NDUFS4 HSD17B8 GSPT1 ZMYND8 SERBP1 SACK1D AHCY SACK1G ZFP91 EIF1AY PRDX6 HBS1L YWHAE USP7 HSD17B12 TANK TCAF1 YWHAQ MRPL14 RTRAF ZBTB44 ENO1 RPS29 KDM1A RPS28 G3BP2 GPI FIZ1 PGK1 IKZF1 FSCN1 ZNF532 DYNLL2 EIF5B FKBP4 DDX42 IRAK1 FKBP3 SND1 GBA1 HDAC1 CS RBM45 SEPTIN7

Column: 41467_2025_62099_MOESM6_ESM.xlsx-Frequency-unique-Gene_Symbol
Genes (64): RCOR2 ETF1 SARNP ELAVL1 EHMT1 TFRC ACLY DHX40 PAICS WIZ ZNF692 CS PPIL4 ZMYND8 ZBTB44 CTU1 RPS12 IKZF2 SND1 ZNF827 DTWD1 BUD31 IKZF1 RRP7A NUP98 CSNK1A1L SHMT2 PLEKHA1 CSNK1A1 NDUFA9 ZBED3 NOL6 ZNF219 IRAK1 SALL4 EIF1B SPTBN1 IQGAP1 SACK1G CDK7 ZMYM2 CHD4 CSDE1 SPTAN1 IKZF4 API5 IKZF3 TBK1 ACADVL YARS1 ASS1 CLTA MYH10 PDE6D HIC2 PATZ1 ZNF687 KDM1A GSPT1 ZFP91 ZBTB39 SHMT1 EHMT2 MTHFD2

Column: 41467_2025_62099_MOESM6_ESM.xlsx-Overlap-reported-Gene_Symbol
Genes (316): PFAS PRDX2 HELLS PPP2R1A RSL1D1 ZMYND8 ATP5ME CAP1 IRF2BP2 PPA2 CYCS TCAF1 MARS1 UBA2 BCL6 CAND1 TPM3 FUS EHMT2 ACOT8 KLHL9 CPSF7 HSD17B12 RPSA CSDE1 RCOR2 MALSU1 EXOSC7 ARHGDIA ZNF532 FN3KRP MYL12A TAOK3 MYCBP YWHAZ COX5B RBM45 CYP19A1 SALL3 SEPTIN2 TFRC STRAP ZNF316 EGR1 APEX1 MDH1 PARK7 EEF1G PABPC4 ARHGEF2 TANK H3-7 NACA SCCPDH HBS1L CDYL MED15 PDE6D RAB28 ASS1 RPS29 ZNF98 ERCC2 CPSF6 DNAJC7 TH RANBP1 ENO2 CACYBP ZBTB44 SARNP MNAT1 WAS NUP98 EXOSC2 PRDX6 NLE1 KLHL13 YWHAQ EIF4B EIF5B PRPS2 RPS21 EEF1E1 RNF166 STUB1 PTMA CDK7 MTA2 PDIA6 ACTG1 ZMYM2 RTRAF INPP5E HMMR WIPF1 SPTBN1 GCN1 DBN1 WDR77 RPL3L FSCN1 FBXO10 FN3K PATZ1 PABPC1 MAB21L2 API5 PKM CSNK1E GZF1 GPI TP63 POTEJ DERPC COX6C RBM3 LDHB WDR18 DTWD1 RPLP2 TPM1 ZKSCAN5 DIDO1 MYH9 GSPT1 FIZ1 RAD21 QDPR EWSR1 IRF2BPL PDAP1 CAPRIN1 INSM2 ETF1 CLTC CSNK1A1L IKZF2 SFN LDHA ATIC REPIN1 GBA1 ELAVL1 TKT ZNF536 MIOS NDUFS4 DCTN2 CKB CSNK1A1 PRMT5 ELOB CFL1 HSD17B8 EEF2 EIF3B RPL35A SALL1 ZNF654 G3BP2 ACTN2 DDC RBM34 SNX24 MRPL14 SERBP1 SCYL1 ZRANB2 RPS12 SHMT1 WIZ HMGB2 ZNF644 RACK1 GATAD2A OSR1 EIF3I LYN PDHA1 MTHFD2 CTU1 GSTP1 CALR SEPTIN7 IKZF1 MYH14 ZBED3 QTRT1 EML5 MYL6 FKBP4 PAICS EIF1AY RBBP4 IQGAP1 HDGF KDM1A ZBTB16 CLTB PYM1 COLGALT1 CS FKBP3 CSTF2 PLK1 TBK1 HNRNPDL RPL7 BCL6B PDHB ZNF687 UBTF DHX40 SND1 ZBTB39 PPIL4 DYNLL2 RMDN1 USP7 CHLSN HMGB3 XRCC4 OSR2 SACK1G ACLY AHCY ENO1 SACK1F NME1 PGK1 IRAK1 PCNP TRIM28 SACK1D ZNF653 YWHAE PRPS1 PBK CDC42 DCTN1 ELAVL2 HDAC1 YARS1 PIN4 BUD31 NOL6 ZNF672 GARS1 SALL4 CNOT9 CSTF3 ZBTB26 CHD4 NCKAP1 ZBTB7B CCNH FBXW5 MAP1B EIF1B ZNF276 PLEKHA1 ACAD9 G3BP1 SRPRB LIG4 SEH1L SHMT2 MIEF1 NDUFA9 CLTA PLCB1 GAPVD1 APAF1 EIF4E2 ACADVL TBKBP1 ZNF692 CARD9 CSTB MYH10 EHMT1 HSP90B1 GSPT2 MDH2 CSE1L RPS28 PHF5A FASN HIC2 SPTAN1 MTA1 CDK4 CHTOP IKZF4 DDX42 U2AF1 SEPTIN8 C1orf35 POTEE CSTF2T ARID2 RRP7A MBD3 ZFP91 CIRBP ZNF827 PUF60 ZNF219 AZI2 MAB21L1 PHGDH IKZF3 MYL6B TAF15 PA2G4

Column: 41467_2025_62099_MOESM6_ESM.xlsx-Classifications-Gene_Symbol
Genes (101): TBK1 ZBTB44 HIC2 RPS28 HMGB3 WIZ HMMR FKBP3 CSNK1A1 CLTA SACK1G MTA2 ZBTB39 SARNP CCNH ASS1 ZNF827 ACADVL ELAVL1 ZMYND8 ERCC2 EEF1E1 EIF4B CKB API5 GZF1 GSPT1 NUP98 SPTBN1 ACLY SHMT2 CS CTU1 RPS12 RNF166 ZNF316 PPIL4 USP7 ZFP91 EIF1B IKZF3 MTHFD2 PABPC1 KDM1A CSNK1A1L QTRT1 NDUFA9 ZNF219 PABPC4 SALL4 ZNF687 SND1 YARS1 PAICS RPLP2 MARS1 IKZF4 ZNF692 RAB28 SPTAN1 HNRNPDL ZBTB26 TFRC SHMT1 BUD31 G3BP1 ZBED3 IRAK1 CAPRIN1 MNAT1 TRIM28 IQGAP1 CSDE1 PATZ1 ZBTB16 FIZ1 NOL6 ETF1 DHX40 U2AF1 CSTF2T CHLSN MYH10 DTWD1 REPIN1 IKZF1 COLGALT1 RRP7A CDK7 PDE6D CHD4 IKZF2 PUF60 CIRBP RCOR2 EHMT2 EHMT1 RBM45 PLEKHA1 CSTF2 ZMYM2

Column: 41467_2025_62099_MOESM6_ESM.xlsx-Hit_interactome-Interaction_Partners_BioPlex
Genes (78): G3BP2 KLHL9 KLHL36 GSPT2 PDLIM1 NDUFA9 EEF1A2 FBXO10 SALL1 ZNF653 EXOSC7 PHAF1 PDE6D STRAP SHMT1 SYNC CPSF6 PIK3IP1 ASB9 SUPV3L1 TXNL4A MNAT1 SLC31A1 DHX40 PDHB BSG FAM170A ALX3 PRPS2 FBL LDHA RPL31 SERF2 PPT1 CHST15 IKZF1 CSTF2T INA RCOR1 CERS2 RCAN3 CTBP1 RPL22 TBCE DCTN1 LDHB MYL6 ELAVL2 ENO2 PHF5A BTN3A1 TEX10 TMED7 HMGB1 BCL7A REPIN1 CSNK1E RPS21 SFN MYH9 STAT2 CDC26 APLF EEA1 HNRNPLL DNAJC7 RPSA2 DNAJC14 S100A4 TANK CCDC40 RRP7A ERP27 PGK2 RPL35A FCGR2A MMP13 SEC13

Column: 41467_2025_62099_MOESM7_ESM.xlsx-Reported_Gloops-Gene_Symbol
Genes (16): CSNK1A1 PATZ1 ZNF517 IKZF2 SALL4 IKZF1 E4F1 ZNF827 ZNF654 ZNF582 IKZF3 ZNF787 ZFP91 ZNF692 ZNF276 IKZF4

Column: 41467_2025_62099_MOESM7_ESM.xlsx-Target_Gloops-Gene_Symbol
Genes (204): COLGALT1 EXOSC7 ZBTB39 ZNF316 PRDX6 ZNF532 CSNK1E ACTG1 FASN IRAK1 SEH1L KLHL13 LIG4 ACOT8 PRDX2 CLTC RBBP4 PFAS IKZF1 TAOK3 EXOSC2 TH CKB EIF5B RANBP1 IKZF3 EML5 MARS1 SACK1G ZMYM2 QTRT1 ACADVL PYM1 SHMT2 WDR77 NOL6 EEF2 COX5B CSTF2 RRP7A INSM2 CSNK1A1 ARHGEF2 FSCN1 ZNF653 WAS FN3K PGK1 UBA2 CSDE1 CARD9 SHMT1 NLE1 LYN GZF1 SALL4 RPL3L ACLY GBA1 PABPC1 ETF1 MYH10 APEX1 LDHA STRAP ZNF827 MAP1B ENO1 CDYL MBD3 PUF60 ZBTB16 AHCY POTEJ TCAF1 PLCB1 EIF1AY FKBP3 CTU1 CPSF7 PLEKHA1 FKBP4 HBS1L ACAD9 RNF166 WDR18 C1orf35 TBK1 CPSF6 CSTF2T REPIN1 SRPRB CHD4 ZNF644 SEPTIN2 IRF2BPL ZBTB26 ASS1 U2AF1 TAF15 KLHL9 STUB1 CDK7 BUD31 EHMT2 DTWD1 EHMT1 KDM1A MNAT1 API5 ACTN2 MAB21L1 ZBTB44 RPL35A MRPL14 ELAVL1 RPS28 NUP98 SACK1D G3BP1 SEPTIN8 YARS1 SPTAN1 CSTF3 ZNF692 RCOR2 SEPTIN7 PPIL4 POTEE PRMT5 MYL6B MTA1 CYCS APAF1 GARS1 NCKAP1 MTA2 LDHB RPS12 ELAVL2 MIOS TFRC SND1 PBK ZBED3 HNRNPDL GCN1 IKZF4 MYL12A MYH14 PPA2 ENO2 PDE6D FUS ZNF276 HELLS EIF1B CS IQGAP1 ZNF219 RBM34 ZNF672 RPSA SCYL1 IKZF2 EEF1G PCNP RACK1 PABPC4 GSPT1 ATIC USP7 PIN4 G3BP2 GSPT2 FIZ1 RAB28 CSNK1A1L HIC2 PATZ1 NDUFS4 PA2G4 ZRANB2 WIZ EWSR1 FN3KRP DHX40 EIF3B GPI MYH9 ZMYND8 CSE1L ZFP91 DDX42 SPTBN1 DCTN1 MYL6 ZNF687 MAB21L2 PHF5A ERCC2 RPS21 RBM45 CAP1

Column: 41467_2025_62099_MOESM7_ESM.xlsx-Target_Gloops-lowCS-Gene_Symbol
Genes (199): SALL4 ZNF827 ERCC2 EIF1AY ZBTB39 CSNK1A1L EML5 ACAD9 CTU1 MTA1 FN3KRP EHMT1 GARS1 ACLY ZNF687 TFRC ZMYM2 MNAT1 RBBP4 EHMT2 MARS1 SCYL1 ASS1 ZNF276 CPSF7 PABPC4 ARHGEF2 WDR18 FSCN1 ZNF653 ELAVL2 IKZF3 CSDE1 U2AF1 SRPRB TCAF1 PIN4 MYH9 CAP1 PRDX6 TBK1 GSPT1 CDYL FN3K ZNF692 IRAK1 CYCS RRP7A TAF15 G3BP1 CSTF2T ACADVL SEH1L ZMYND8 COLGALT1 APAF1 IKZF1 CSNK1A1 PABPC1 PLEKHA1 WDR77 IKZF2 ACTN2 IRF2BPL MAB21L1 SND1 TAOK3 MYH10 NDUFS4 PUF60 MIOS INSM2 MAP1B DDX42 REPIN1 SEPTIN7 EIF3B KLHL13 CDK7 RPS28 ENO2 ZBED3 NCKAP1 RCOR2 RACK1 EIF1B MYL6 FIZ1 ZNF532 CSTF3 ZNF644 PPA2 COX5B ATIC KLHL9 KDM1A ENO1 PFAS CSE1L RBM45 LDHA FKBP4 USP7 RAB28 PA2G4 LDHB ETF1 CKB ZNF219 SPTAN1 NOL6 FUS STRAP CS PGK1 STUB1 MYL12A EEF2 WAS PATZ1 CPSF6 LYN IQGAP1 G3BP2 CARD9 EXOSC2 RNF166 PYM1 MAB21L2 ZBTB26 MRPL14 ZBTB44 APEX1 MYL6B FASN ACTG1 PRMT5 EWSR1 LIG4 CHD4 POTEJ HIC2 BUD31 PRDX2 ZNF672 PHF5A API5 PLCB1 ZBTB16 SHMT2 HNRNPDL CSTF2 ELAVL1 SACK1D GPI GZF1 GSPT2 RANBP1 SEPTIN2 SHMT1 ZFP91 IKZF4 DHX40 AHCY ACOT8 ZRANB2 ZNF316 NUP98 SPTBN1 RPS12 QTRT1 YARS1 RPS21 RPSA UBA2 EXOSC7 EIF5B RPL3L POTEE RPL35A RBM34 DCTN1 TH MTA2 WIZ NLE1 FKBP3 HBS1L CLTC PBK PPIL4 CSNK1E SEPTIN8 PDE6D MYH14 GBA1 MBD3 GCN1 EEF1G

Column: 41467_2025_62099_MOESM7_ESM.xlsx-Enrich_vs_Deg-Gene_Symbol; 41467_2025_62099_MOESM10_ESM.xlsx-Fig_3-Unnamed_1
Genes (31): ZNF672 ZNF692 ZNF219 ZMYND8 ZNF653 REPIN1 MTA1 FIZ1 ZNF316 ZBTB16 ZMYM2 ZBED3 ZNF827 IKZF3 WIZ IKZF2 ZBTB44 PATZ1 IKZF1 GZF1 ZBTB26 ZNF687 ZNF276 HIC2 MTA2 ZBTB39 CHD4 TRIM28 SALL4 ZFP91 ZNF532

Column: 41467_2025_62099_MOESM10_ESM.xlsx-SuppFig1b_c-Unnamed_5
Genes (11): IKZF3 CSNK1A1 ZFP91 ZBED3 ASS1 IKZF2 IKZF1 WIZ SALL4 GZF1 ZNF219

Column: 41467_2025_62099_MOESM10_ESM.xlsx-SuppFig1f_g-Unnamed_5
Genes (17): CDK1 CDK5 SLC25A5 TAB2 SRC UNC119 SDR39U1 ZBED3 MAP2K5 LCK NMRAL1 MAP3K7 CDK8 LYN TAB1 IRAK1 PRKAB1
